Paper: PMC11758608
Gene lists read by software from the paper's tables and supplementary files (Rummagene). Names were converted to human gene symbols, whatever the organism studied; row order is not kept.

Column: animals-15-00215.nxml-Table_2-Gene_ID
Genes (35): CREB5, APOLD1, FOSL2, CISH, ITGA5, CEBPD, HSPH1, CIART, ATF3, ARRDC4, SGK1, HSPA6, ANGPTL4, GADD45G, OTUD1, CSRNP1, DMP1, CDKN1A, SERPINE1, MFSD2A, CHAC1, SIK1, TCIM, APLNR, NR4A2, MAFF, IRS2, PER1, SDC4, CNN1, THBS1, FOS, NR4A3, PDK4, DNAJB1
